Paper: PMC7586967
Gene lists read by software from the paper's tables and supplementary files (Rummagene). Names were converted to human gene symbols, whatever the organism studied; row order is not kept.

Column: JCPP-61-1061-s003.docx-2-BHLHE41
Caption: genes (939 CpG sites across 39 genes (van den Berg et al., 2017, Table **S1**)  Table S1. Selection of clock and clock‐related genes based on van den Berg et al., 2017 (ngenes = 39; nCpGs = 939). Table S2. Correlations between dyssomnia symptoms, actigraphic sleep, and mental health. Table S3. WGCNA‐derived modules and number of CpG sites  Click here for additional data file
Genes (8): CLOCK, CRTC1, CRY1, CRY2, CSNK1E, DBP, FGF21, FOXO1

Column: JCPP-61-1061-s003.docx-2-NR1D1
Genes (8): NR1D2, PER1, PER2, PER3, PRDX1, PRDX2, PRDX3, PRDX5

Column: JCPP-61-1061-s003.docx-2-PRKCA
Genes (7): RORA, RORB, RORC, SIRT1, SIRT2, TIMELESS, WEE1
